Paper: PMC6501005
Gene lists read by software from the paper's tables and supplementary files (Rummagene). Names were converted to human gene symbols, whatever the organism studied; row order is not kept.

Column: EMBR-20-e43260-s007.xls-Sheet1-Unnamed_0
Caption: aging database were altered in response to depletion of EHMT (Appendix Fig S1A and **Dataset EV5**)  Dataset EV5  Click here for additional data file
Genes (107): NFKBIA, IGF1R, EGF, EEF2, TP53, IL7R, BAK1, CACNA1A, PLAU, NBN, HOXB7, FOXO1, TXN, CREBBP, EGFR, TCF3, PARP1, PDPK1, JAK2, BRCA1, UCHL1, MAP3K5, CHEK2, FOXM1, FEN1, TOP2A, CCNA2, PDGFRA, EFEMP1, GTF2H2, SDHC, HSF1, CDK7, CLU, VEGFA, INSR, CDK1, STK11, IRS2, STAT5A, UCP2, SNCG, CDKN2B, EIF5A2, JUN, IGFBP3, SIN3A, HIF1A, SUN1, CEBPB, YWHAZ, JUND, BRCA2, POLA1, AGTR1, NCOR2, PTGS2, LMNB1, EPS8, IL6, APOE, MXD1, UBB, H2AX, NFKB2, SIRT6, GPX1, MT1E, FOXO4, PYCR1, HRAS, HMGB2, EGR1, CCN2, MXI1, MYC, NFKB1, BDNF, GPX4, RICTOR, PPARA, AR, PTK2B, PDGFRB, MIF, NGFR, IL7, HSPA1B, FLT1, PAPPA, BLM, GRN, ATP5PO, HMGB1, SERPINE1, E2F1, MDM2, PPARG, CDKN1A, TOP3B, CTF1, UBE2I, SHC1, EEF1A1, IGFBP2, SOD2, FOS

Column: EMBR-20-e43260-s011.xls-Sheet1-Unnamed_0; EMBR-20-e43260-s011.xls-Sheet1-Table_below_provides_the_list_of_chromatin_modifiers_that_are_altered_in_response_to_knockdown_of_EHMT1_and_EHMT2_in_fetal_HDFs
Caption: changed in response to EHMT depletion, EHMT1 loss reduced expression of repressive PRC1 components (**Dataset EV4**)  Dataset EV4  Click here for additional data file
Genes (144): L3MBTL1, RPS6KA4, USP36, ING4, GSE1, GADD45A, EZH1, HR, PADI1, AURKB, HDAC7, DTX3L, ING5, TLE4, BAHD1, CBX8, MTF2, TONSL, SETD1B, SMYD3, NFYB, PBK, HDAC5, NPAS2, SETD1A, RLIM, UBE2T, BAP1, CDK7, PRKAA2, NBN, USP21, NAT10, TADA1, DZIP3, PRR14, DNAJC2, RAI1, CUL1, PHF2, NCOA2, SAP30L, PARP1, FOXP1, SMARCC2, HDAC11, DOT1L, BAZ1A, CBX6, HMGB1, BRWD3, JAK2, INO80C, RARA, PIWIL4, SAP30, FOXO1, LBR, KMT2B, EHMT2, PRMT1, HDAC9, CTBP1, TDRD3, INO80E, TOP2A, KMT2D, BARD1, SP100, NAP1L2, DEK, PSIP1, CDK2, MASTL, SIN3A, MEN1, TET3, ASF1B, CDK1, CHEK1, PHF21A, DDX21, TRIM16, ARID4B, MYO1C, TAF5L, CREBBP, HDAC10, RMI1, ATAD2, CBX7, MYBBP1A, NCOR2, TTK, PRDM8, PRDM5, MOV10, KDM6B, TET1, HMGN2, CDC6, JMJD8, EXOSC4, MAPKAPK3, ATRX, CXXC1, TDG, YWHAZ, VDR, CHD7, ANP32E, MTA1, TDRD7, SETDB2, TLE1, CDK17, PRKAG2, NPM1, SMARCD2, PHF19, CHAF1B, JARID2, KDM2B, SMARCB1, BUB1, DPF3, ZRANB3, GLYR1, BRCA2, WDR77, USP46, PHF1, UBR7, SIRT6, PCGF5, BRD3, CUL4B, SENP1, YAF2, BRCA1, ATN1, FBXO10, CBX2, MBD4
